Paper: PMC3766266 (part 83 of 105)
Gene lists read by software from the paper's tables and supplementary files (Rummagene). Names were converted to human gene symbols, whatever the organism studied; row order is not kept.

Column: 1476-4598-12-70-S6.xlsx-c2_all_v3_1_symbols_7ARACNE_FAe-Unnamed_334
Genes (271): A2M, ABAT, ABCD3, ACADVL, ACSL4, ADAM15, AHNAK2, AK4, APH1A, APOO, ARFGEF1, ARHGEF3, ARID5B, ARSG, ATAD2, ATF7IP, ATP2A3, ATRX, BAG1, BATF3, BCKDHB, BEND7, BEX3, BLTP1, BOC, BUB1B, C3, C6orf118, CASD1, CBR1, CCNL1, CDK17, CDT1, CENPH, CEP57, CERS2, CHMP1B, CHPF2, CKAP5, CKS1B, CLDN6, CMTM3, CNOT2, CNTF, COA1, CPEB4, CPQ, CRB3, CREM, CSNK2B, CST7, CTDSP1, CTF1, CTNNA1, CTSH, CYP17A1, DGUOK, DHFR, DHRS1, DIS3L, DNM2, DPY19L1, DPY19L4, DTX4, DUSP7, DZIP1, ECH1, EDN1, ELK3, EML2, EMSY, ENC1, ENTPD1, EPHA1, FAM50A, FANCD2, FARSA, FBXW11, FCN1, FGF18, FIGN, FKBP2, FNDC3B, FOLR1, GALNT10, GATD3, GATM, GIT2, GLT8D1, GNA12, GNPNAT1, GPATCH4, GPNMB, GPR4, GPRC5A, GRB7, GRIN1, GTSE1, GZMB, H2BC21, HADHA, HAVCR2, HCRTR1, HERPUD1, HLA-DMA, HNRNPA2B1, HPGD, HSPA2, IDI1, IFI16, IFI44, IFITM1, IGSF10, IKBKB, IL2RA, ISCA2, ITIH1, ITSN1, JAM2, JAM3, JRKL, KANSL3, KCNJ14, KDR, KIF18A, KLF4, KLF5, KLHL5, KMT2A, KRT15, KRTAP11-1, LAG3, LAMA3, LAMB4, LGALS3, LMBRD1, LSR, LUZP1, MAGEA6, MAGOH, MAP3K7, MAP3K7CL, MAP4, MCM3, MCM5, MCTP1, MIF4GD, MKRN1, MLYCD, MRPL57, MSMO1, MTHFD1, MTUS1, MYCN, NAALADL1, NAGS, NCOA7, NDFIP2, NDUFS2, NFE2L1, NKD2, NMI, NNMT, NOAZFP, NOP58, NR2F1, NREP, NRP1, OLAH, OLIG2, OR2L2, OR4N4, OR6B2, OR6F1, OR8S1, ORC5, OSBPL10, OSM, PACS1, PACSIN2, PAICS, PALB2, PAQR9, PBK, PDLIM1, PGLS, PHLDA2, PIGZ, PITPNC1, PKD1, PLK2, POLD1, PPM1A, PPP3CA, PRDX4, PRNP, PRPS1, PSMB2, PTK2B, R3HDM2, RAB9B, RAC1, RBP1, RBPMS, RECQL4, RETN, RPRD2, RSPO1, SCD, SCNN1G, SEC16A, SENP1, SERPINB1, SERPINH1, SGK1, SH3PXD2A, SHC3, SHC4, SIGIRR, SINHCAF, SLC16A2, SLC20A2, SLC26A6, SLC38A7, SLC4A7, SLC7A6, SNX17, SOX11, SOX4, SP4, SPAG6, SQLE, ST3GAL1, ST8SIA4, TAF4B, TARDBP, TBCB, TCF12, TCF15, TFAP2B, TFRC, TGOLN2, TM7SF2, TMEM229B, TMEM41B, TMEM54, TNFRSF10B, TNFRSF11B, TPM3, TPM4, TRIB3, TSC2, TUT4, TWSG1, U2AF1, UPK1B, UQCC1, USP15, USP36, USP49, VAMP5, VPS50, WNT7B, XKR6, YME1L1, ZAP70, ZNF24, ZNF561, ZNF681, ZNF704, ZSCAN12

Column: 1476-4598-12-70-S6.xlsx-c2_all_v3_1_symbols_7ARACNE_FAe-Unnamed_335
Genes (269): ABLIM3, ABO, ACACB, ADA2, ADAMTS2, ADGRL3, ADRA2C, ADSL, AK3, AKR1B1, AKR1C1, ALDH3B2, ANK3, APLP2, APOLD1, APOM, ASNS, ATG2A, ATP6V0E1, ATR, BANF1, BHLHE40, BIRC3, BLNK, BMP7, C1QTNF3, C1orf21, C3AR1, CAMK1D, CAMSAP1, CAND2, CASP1, CASP6, CBX5, CCNE1, CD74, CDC50A, CEP152, CEP72, CERS2, CFAP210, CHCHD10, CHMP1A, CHN1, CHST1, CLDN9, CLEC3B, CNTNAP3B, COA7, COL6A3, COPB1, CREB5, CREBBP, CREM, CTDSP2, CTPS2, CTSO, CUL4B, CYP26B1, CYP4Z1, DAB1, DBR1, DCAF12, DCPS, DDX3X, DGAT2, DIPK2A, DMD, DOK4, DUOXA1, DUSP4, DUT, EFNB2, EFS, EGR3, EIF3B, EIF3E, ERAL1, ERLIN2, ERP44, EVA1C, FANCL, FGL2, FJX1, FKBP1B, FLNB, FRMD4A, FXR1, GABPB1, GALNT1, GBE1, GGH, GNB1, GOLT1B, GPR34, GPRC5C, GRB10, GRIA1, GRN, GYPC, GYS2, HDC, HLA-B, HLA-C, HSPA2, HTR1B, HTRA1, IFNL2, IGF2BP2, IL1A, IL2RA, IQGAP2, IRF8, IVD, IVNS1ABP, KDF1, KDM6B, KHDC4, KIF12, KIF3B, KIFAP3, KLK1, KRTAP12-2, KYNU, LDHC, LHFPL2, LIPA, LLGL2, LRP8, LTBP2, LY6D, MAGI1, MAP2K4, MARVELD1, MAST1, MCAM, MEA1, MEOX2, MGAT2, MGST1, MIPEP, MISP, MLEC, MRPL12, MRPL34, MRPL58, MS4A8, MSX2, MT2A, MTFR2, MYL9, N4BP3, NADK, NFKBIZ, NFU1, NFYB, NOG, NRIP1, NUFIP1, NUP153, OAF, OLFM1, OR52B2, ORC3, PAFAH1B2, PAK1, PAX8, PCCB, PDGFRB, PDSS2, PGK1, PIM2, PKD2, PKIB, PLEKHF2, PLIN1, PLXDC1, PNRC1, POU3F1, PPP1R12A, PPP1R8, PPP2R2C, PRKG1, PRKX, PRX, PTDSS1, PTGDS, PTN, PTPN6, RAB12, RAB3IP, RAB5A, RASSF5, RBFA, RDH14, RHBDF1, RNF125, RPL18A, RPL21, RPL7L1, RPRD1A, S100A10, S100A11, SAP18, SBF2, SC5D, SCGB1A1, SCNN1A, SEC22B, SEC61A1, SEH1L, SERPINF1, SGCB, SGTA, SH2D1A, SLAMF1, SLC29A3, SLC41A1, SLC44A1, SLC7A2, SLCO2A1, SLCO4C1, SLPI, SMG1, SNTB2, SPC24, SPRY1, SRSF6, STMN1, STXBP1, SUCO, SUN1, TACR2, TBL1X, TBL1XR1, TDG, TFAM, TFAP2B, TFF3, THRB, TIMM13, TK1, TM2D1, TMED5, TNC, TNNT1, TRIM14, TRIO, TRPS1, TTC29, TUBA3D, UBA3, UBA6, UBE2O, UBE2W, UPP1, UTS2R, UXS1, VANGL1, VMA12, WIPF2, WNT3A, XCR1, ZDHHC17, ZNF101, ZNF37A, ZNF615, ZNF768, ZSCAN5A

Column: 1476-4598-12-70-S6.xlsx-c2_all_v3_1_symbols_7ARACNE_FAe-Unnamed_336
Genes (272): AAMP, ABCB7, ABCC5, ABHD5, ABLIM1, ACADS, ACAT2, ACTG1, ADAMTSL3, ADORA3, ADPRS, AK3, ALG3, ALOX15, ANGPTL1, APIP, APOLD1, ARFGEF1, ARHGAP22, ARHGDIA, ARPC1B, AS3MT, ASAP1, ATP10B, ATP9A, B3GALT5, BACH1, BBX, BEST2, BIRC6, C11orf24, C22orf39, C3AR1, C6orf47, CARTPT, CASP1, CCDC30, CCDC68, CCDC9, CCL18, CCL2, CCNB2, CDC40, CDC7, CDCA8, CDK2AP1, CEP170B, CERS4, CFL2, CHN2, CHRNA9, CITED2, CKMT1B, CLDN7, CNNM1, CNOT1, COL1A2, COL6A1, CRBN, CRNKL1, CST7, CTSC, CXCR4, CYP4A11, CYRIB, DEFB1, DEPP1, DHX15, DHX16, DIABLO, DIAPH3, DLG5, DPP10, DUSP1, DUSP5, EDA2R, EGR3, EMC6, EPHA2, ERLIN1, EVA1B, EVPL, EXOC6, F11R, F3, FCHO1, FILIP1L, FOSB, FZD2, GAK, GALNT10, GATA6, GCHFR, GDI2, GLG1, GLOD4, GLUL, GPSM2, GSPT2, GYS2, HACD2, HEBP1, HLX, HMG20B, HOXA6, HOXA7, ID4, IER5L, IFIT2, IGF2, IGFBP1, IL1B, IQSEC1, IRS1, ITGB7, KANK2, KCNH2, KCNK7, KIAA1217, KIF18A, KLF9, LETMD1, LIG4, LMAN2, LPXN, LRIF1, LST1, LTBP3, LYAR, M6PR, MAD2L1, MAGEH1, MAN1C1, MAP2K4, MAP2K7, MARCKSL1, MEIS2, METTL5, MFGE8, MGRN1, MNT, MPHOSPH6, MPV17L, MPZL1, MRPS33, MTF2, MUC1, MX1, MYH14, NAV1, NBN, NFKB2, NHLRC3, NPW, NR2F1, NR2F2, NRG1, NRGN, NUCLEOLIN, NUDCD3, NUDT1, NUP107, NUP210, OR4C13, OR4E2, OR51V1, OTOP2, OXCT1, PALM2AKAP2, PAPSS2, PBRM1, PBX1, PDZD8, PGF, PHACTR4, PHF10, PIK3CG, PLCG2, PLEKHA7, PLK1, PLS1, PLSCR1, PNLIPRP2, POLE, POSTN, POU4F3, POU6F2, PPP2R1A, PSMA1, PTF1A, PTGDS, PTGR1, PTK2, PTPRC, PTX3, RABGAP1, RAC1, RCC1, RFC5, RGL1, RND3, RNF144B, RPL24, RPL27, RPRM, RPS25, RPS6KA1, RTKN, RTL4, SCP2, SDC1, SDCBP, SEC61B, SECISBP2, SEMA4C, SH3BGRL, SH3BGRL3, SI, SLC16A5, SLC25A10, SLC25A13, SLC25A46, SLC26A2, SLCO1A2, SLURP1, SMC3, SMPD1, SMURF2, SNRPC, SOD3, SORL1, SQLE, SRSF7, SSBP1, STAMBPL1, SYMPK, TADA3, TBC1D16, TBC1D4, TCF7L1, TCOF1, TFRC, TIMP2, TMEM106A, TMEM151A, TMEM204, TMEM243, TOR1AIP2, TPBG, TPP1, TRH, TRPC1, TSPAN18, TSPAN3, TTK, TYMS, UBAP2L, UBE2E1, UBQLN2, UPP1, URB1, UTP15, VEGFC, WSB1, YIPF3, ZDHHC21, ZMYM6, ZNF140, ZNF177, ZNF264, ZNF600, ZYX

Column: 1476-4598-12-70-S6.xlsx-c2_all_v3_1_symbols_7ARACNE_FAe-Unnamed_337
Genes (270): ABR, ACTN2, ADAM11, ADGRL3, ADNP2, AJAP1, AK2, AK9, AKAP3, AKR7A3, ALKBH7, ANKRD28, APH1A, APOA4, APOM, AQP1, ARHGAP32, ARHGEF5, ASB2, ATF5, ATP23, ATP6V1D, BCS1L, BHLHE40, BIK, BORCS5, BTG2, BTRC, C11orf68, C1R, C1S, C6orf136, CADM1, CAPN6, CAV1, CAVIN2, CBLB, CCL4, CCL7, CD276, CD302, CD59, CDK8, CDS1, CEBPB, CGAS, CGN, CHLSN, CHUK, CIPC, CKMT1B, CLASP1, CLEC4E, CLIP4, CMC2, CNOT10, COL4A1, CREG1, CRELD2, CRIP1, CSTPP1, CYFIP2, CYP2J2, CYSRT1, CYYR1, DCUN1D1, DDHD2, DDIT4, DDX39A, DPY19L2, DST, DYNLT2B, EBNA1BP2, EFEMP2, EFHD1, EIF4A1, ELN, EPHA2, FABP5, FABP7, FBXL4, FIBP, FLRT2, FNIP1, FNTB, FOXF1, FOXF2, FOXG1, FOXM1, FRMD6, GAD1, GATA6, GCSH, GGACT, GNAZ, GPD2, GPR137, GPR17, GPX1, GREM1, GRIK2, GRIN2C, GRK3, GTF2I, H2AZ1, H2BC5, HCCS, HFE, HIP1, HNRNPM, HOOK2, HOPX, HPS5, HSPH1, ID1, IFIT1, IFT20, IKZF5, IL13RA2, IL1R1, IL6ST, IL7R, INTS13, INTS6L, IRX2, JUND, KASH5, KAT8, KDM4C, KIAA0513, KIF15, KLHDC10, KLK10, KRT4, LDB3, LGALS9, LIN54, LMNB1, LYN, MAN1A1, MAP2K3, MBD1, MCCC2, MCM3AP, MCM6, MCU, MED23, MGAT4A, MPPED1, MRPL33, MRPL40, MRPS11, MRPS18C, MT3, MTHFD2, MTPAP, MUC5AC, MYH10, MYL4, NAB2, NCAPG, NDUFA5, NECTIN1, NET1, NKX2-1, NKX2-5, NLRP7, NUCB1, NUP50, OGA, OR4C12, OR5L2, OSBPL3, PAK2, PAPPA, PAX6, PCNX1, PDE4A, PDZRN3, PGM1, PGM2, PHKA2, PHKB, PIK3CD, PIK3R2, PITPNC1, PLEKHA2, PLEKHA4, PLEKHG2, PLEKHH1, PPIP5K2, PRAG1, PRMT3, PRMT6, PRPF40A, PRRT3, PRTN3, PRXL2A, PSMC2, PTPRD, PVR, RAB38, RAC2, RACK1, RAP1GDS1, RASSF2, REM1, REPS1, RNASET2, RPS6KA2, RTN3, RTN4, RUBCN, SART3, SCAMP1, SDC1, SDHA, SEC23B, SELP, SEMA3A, SEMA6D, SGPP1, SLC22A1, SLC36A1, SLCO5A1, SLK, SMARCA4, SMC1A, SMNDC1, SMYD2, SNAP29, SNRPD1, SNX5, SOD2, SORL1, SORT1, SOX2, SPATA13, SPIN4, SPRR2G, SRSF3, SSB, SST, ST6GAL2, ST8SIA4, TBC1D8B, TCERG1, TCL1A, TIMM17A, TLE5, TMEM125, TMF1, TNNI3, TPTE, TRHR, TSPAN3, TUBB2A, TYROBP, UGP2, UQCR11, VRK2, VSX2, VWA5A, WSB2, YES1, ZCWPW1, ZNF212, ZNF264, ZNF324B, ZNF91

Column: 1476-4598-12-70-S6.xlsx-c2_all_v3_1_symbols_7ARACNE_FAe-Unnamed_338
Genes (266): AAAS, ABCD2, ABCD3, ABCG5, ABI3BP, ABLIM1, ADI1, ADRB1, ADSL, AIFM1, AK8, ALDH3A2, APLN, APOL2, ARC, ARF1, ARFIP2, ARHGEF3, ARHGEF7, ARRB1, ASF1A, ASF1B, ATAD2, ATG16L2, ATP10D, ATP6V1D, B4GALT4, B4GALT5, BACE2, BMAL2, BMP4, BPGM, BTF3, C1QB, C5orf63, CABP2, CACNA1D, CACNA2D1, CADM3, CALB1, CAMP, CAPZA2, CATSPER1, CBY1, CCDC25, CCL2, CD163, CD81, CDC14B, CDC23, CELF3, CENATAC, CENPU, CHURC1, CKMT2, CLCN3, COL27A1, COL6A1, CPD, CTSA, CXCL14, CYBA, CYRIA, DAO, DCTN5, DHCR24, DHX9, DLX1, DMAC2L, DNAJA1, DNAJB11, DNAJC22, DNM1L, DUSP10, DUSP6, E2F1, EDA, EFEMP1, EIF5, ELOA, ETV1, EXOC6B, FADS1, FAM110C, FANCA, FGL2, FNDC4, FOXB2, FOXD1, FRAS1, FZD5, GIMAP5, GNS, GPR18, GRB7, GSTA1, GUCY2D, GYPC, H3-4, HLA-C, HMBS, HMGB3, HPGDS, HS3ST3B1, HSD11B2, HSPA9, IFFO2, IFI27, IL1RAP, IPO4, IQGAP1, IRF4, IRX3, ITGBL1, ITPKB, KIDINS220, KIF5A, KLF15, KREMEN1, KRT18, LAMB1, LAMC2, LARP6, LGALS8, LIPA, LMAN2L, LMBR1L, LOX, LSR, LST1, MAP2K1, MARCKS, MAST4, MAX, MBD6, MEA1, MED16, MED17, METTL17, MFAP4, MLYCD, MMP9, MPST, MRGPRF, MRPS28, MRPS7, MYBL2, MYO5B, NAXD, NEBL, NECTIN2, NFE2L2, NICN1, NLRC5, NPBWR1, NRCAM, NSUN7, NUS1, OASL, OR5K1, ORC6, PBK, PDE4DIP, PDGFA, PDHA2, PDZRN3, PERP, PFDN4, PITRM1, PLEKHH2, PPM1A, PPM1D, PPP3CC, PREX2, PRKCE, PRPS1, PSAP, PTGES3, PTP4A2, PTPN9, RAD51C, RALGAPA2, RASSF2, RASSF5, RBM15, RBMS3, REEP5, REL, RGS4, RNASE4, RNF8, RNH1, RRAGA, RRAS, RRP12, RRP8, SCAMP3, SCFD2, SEC11C, SEC24B, SEMA3D, SERTAD1, SETD5, SIM2, SKIC2, SLC12A6, SLC16A7, SLC17A6, SLC22A3, SLC25A23, SLC35A1, SLC6A4, SMARCA5, SNRPG, SNX5, SPATA13, SPTY2D1, SQSTM1, SRSF11, SRSF2, ST8SIA2, ST8SIA4, STARD13, STAT5B, SUSD6, SV2B, SVIP, SYNPO2, TACC3, TACR2, TAF6, TAL1, TESC, TFDP2, TFF2, TFPI, TFRC, TGFB2, TLE5, TLE6, TMEM135, TOMM22, TRIM24, TSG101, TSHB, TST, TXN, TYMS, UACA, UBA3, UBE2L6, UBE2N, UBR2, UCHL5, VCAN, WDR35, WFDC5, WIPF2, YIPF4, ZCCHC24, ZNF257, ZNF536, ZNF600, ZNF653, ZNF770, ZNF91

Column: 1476-4598-12-70-S6.xlsx-c2_all_v3_1_symbols_7ARACNE_FAe-Unnamed_339
Genes (263): AAK1, ABCG8, ADHFE1, ANKFY1, ANP32A, AQP12A, AREG, ARFGEF3, ARHGAP24, ARID4B, ASPA, ATP11B, ATP9B, B3GNT3, BICDL2, BKGD, BPY2, BSCL2, BTBD10, C20orf96, C9orf72, CACNA1G, CAMK2A, CANT1, CANX, CAST, CCL13, CCL20, CCL7, CCT8, CD55, CD79B, CDC25A, CDC27, CDKN1A, CDX2, CENPF, CENPQ, CFHR2, CHCHD1, CLDN3, CLGN, CLIC1, CLPTM1L, CMTM6, COL2A1, COX6A2, CPE, CRTC3, CSF1, CSRP1, CSRP3, CSTB, CYP2C9, CYP51A1, DBI, DDX27, DISP3, DLG1, DLX2, DOCK10, DSCC1, DSTYK, DUSP8, DYRK1A, EEF1A2, EFCAB12, EIF4E2, EIF5B, ELF2, EXOC7, EXOSC5, FAM174B, FAM32A, FBP1, FBXO11, FCGRT, FDPS, FEN1, FHDC1, FMOD, FOXM1, FTL, GATA4, GGT1, GINS1, GINS3, GKAP1, GLRX, GRK6, GSTA2, GSTT2, GTSE1, H2AC13, H4C9, HEY1, HJURP, HMOX2, HNRNPA2B1, HPSE, HSPA5, HSPB2, IBSP, IDH3B, IFIT3, IL18, IL1R2, IL1RN, IL2RA, INIP, ISCA1, ITGA7, JARID2, JUND, KCNA7, KCTD12, KIT, KLF1, KLF12, KLHDC7A, LMX1B, LONP2, LPCAT2, LRIG1, LRP8, LTBR, LXN, MACROD1, MAOA, MAPK1IP1L, MB, MBD4, MCF2L2, MDH2, MED25, MED26, MED31, MELTF, MINDY3, MKLN1, MMP16, MMP8, MOSPD1, MTDH, MTIF2, MTMR9, MTRF1, MYH1, NDUFB6, NOL4L, NPHP3, NUDCD1, ODF2, OPA1, OR1E1, OR2L13, OR2Z1, OR51V1, OSTM1, PADI3, PARK7, PARP4, PARP8, PBK, PDE4A, PDK4, PDPK1, PES1, PGGT1B, PGM2, PHLDA2, PHLDB2, PIBF1, PIEZO1, PLPP3, PMM1, POFUT2, PPM1B, PPP1R15B, PPP2CB, PRIM1, PRKCD, PRMT5, PRNP, PTK7, PTPRE, PTPRM, PUM1, QTGAL, RAB2A, RAB7A, RABGAP1L, RAC1, RAD51B, RALB, RBP7, RESF1, RFWD3, RFX5, RHOQ, RHOT1, RNF169, RNPC3, ROBO1, RPL13, RPL34, RPRML, RSRP1, S100A11, S100A13, SCUBE2, SDCBP2, SECTM1, SERPINB1, SFPQ, SFRP1, SINHCAF, SLC16A14, SLC22A2, SLC25A38, SLC29A3, SLC35D1, SLC44A1, SLC7A1, SLF2, SLK, SMIM7, SP5, SRM, SSPN, STAC, STRA6, STX7, SYNGR2, SYNM, SYNPR, SYTL4, TBCA, TCAF1, TDRD3, TEFM, TGM2, THRAP3, THUMPD3, TLE4, TM7SF2, TM9SF4, TMEM117, TMEM134, TMEM67, TMEM97, TPD52, TRAPPC2L, TSHR, TTL, TUBGCP2, TUBGCP4, UBE2B, UGP2, USP14, ZFP1, ZNF84, ZSWIM4

Column: 1476-4598-12-70-S6.xlsx-c2_all_v3_1_symbols_7ARACNE_FAe-Unnamed_340
Genes (262): AASDHPPT, ABCF2, ADAM15, ADGRF5, ADRB3, AKAP12, AKAP6, AKAP8L, ALDH1A2, AMOTL2, ANGPTL4, ANKH, ANKRD13C, ANKRD28, ANP32A, ANXA4, ARF1, ARHGDIB, ARID3A, ARRDC3, ASNS, ASRGL1, ATG12, ATP5F1D, AVL9, B3GALT2, BATF, BCAT1, BDH1, BEND4, BORCS5, BRAT1, C19orf12, C5, CABP7, CARTPT, CCL20, CCNE1, CCNG2, CCR2, CCT2, CDC20, CDC7, CDCA7, CDK6, CDO1, CEBPB, CENPF, CFAP90, CHCHD10, CHKB, CHST3, CNDP2, COL9A3, COX5A, COXFA4L2, CRABP2, CRIP1, CTNNAL1, DCAF11, DCK, DENND3, DENND4A, DEPDC7, DIMT1, DMPK, DSC3, E2F8, EBAG9, ECM1, EIF2A, EIF5B, ELAPOR2, ERBB4, ESS2, FAH, FAM234B, FARP1, FBXO31, FCHO2, FECH, FOXF1, FZD8, G0S2, GAD1, GAL3ST3, GALNT11, GCDH, GGCT, GK, GOLGA8B, GP2, GPR65, GPSM1, GRK3, GUCY1A1, H1-0, HAUS6, HDAC5, HDIP1, HERC1, HIVEP2, HOXA7, HOXB5, HS6ST2, HSPA5, HYCC1, IDH2, IFT25, IFT57, IL2, IMPACT, ITGA4, ITGB4, ITPKA, ITPR1, KCNA5, KIAA1143, KLF10, KLF6, KLK6, KRT33B, LAMA1, LAMC3, LAMTOR1, LDHAL6A, LGALS3BP, LGALS8, LMTK2, LRIG1, LRRC8E, LTBP3, LUM, MALSU1, MAMDC2, MBOAT1, MCAT, MED27, MICALL2, MLF2, MMP1, MMP2, MRGBP, MTF2, MTRF1, MUTYH, MYL5, MYOF, N4BP2, N4BP2L1, NAP1L5, NAXD, NCKAP5, NCOA3, NDEL1, NDUFA6, NECAB3, NEO1, NOS1, NR1D2, NTRK2, NUP93, NVL, OR10H5, OR4D1, OR5L2, OR8D1, PABPC1, PARP14, PARP3, PDPN, PES1, PIK3CD, PKP4, PLEK, PNPLA7, PPP1CC, PREB, PREP, PRKCA, PROS1, PRPF19, PRRX2, PSMB2, PSMB7, PSRC1, PTK2, QDPR, QTRT2, RAF1, RAI2, RBM39, REEP3, RFC3, RGS22, RHOH, RIOK3, RLIM, RNF168, RPS18, RPS7, RUNX1, SCD, SELL, SERINC3, SERPINA9, SFMBT1, SFTPA1, SGF29, SHC4, SIN3A, SLC22A4, SLC25A12, SLC38A2, SLC41A2, SLC49A3, SLC6A6, SLC9A3, SNX10, SNX5, SORD, SREK1IP1, STAU2, STK38L, SYCP2, SYNGR1, TBC1D15, TBC1D4, TBL3, TCAP, TEAD4, THBD, TIMELESS, TM6SF1, TMEM126A, TMEM183A, TMEM37, TNFRSF17, TOR1AIP2, TRHR, TRIL, TSLIG3A, TUBA1B, TUT7, TXNL1, TXNRD1, TXNRD2, UBE3A, UBL3, USP19, UTRN, VAC14, VAX2, VPS25, WNT5B, YWHAG, ZCRB1, ZFYVE1, ZMPSTE24, ZNF281, ZNF32, ZNF593

Column: 1476-4598-12-70-S6.xlsx-c2_all_v3_1_symbols_7ARACNE_FAe-Unnamed_341
Genes (270): ABCC1, ABCC3, ABR, ADGRA3, ADGRG6, AFF2, AGPAT1, AKR1C3, ALDH3B1, AP1S1, APEX1, APOD, APOOL, ARHGEF15, ARL5A, ARNT, ARSI, ATP1B1, AURKB, BBS9, BDNF, C1D, C5AR1, C8orf48, CA5A, CARD19, CAV2, CAVIN1, CCN5, CCNI, CCR9, CD248, CDC45, CDK2AP2, CDK6, CDKL5, CFAP410, CFL2, CGAS, CHAT, CIB1, CITED2, CLK4, CNN1, CRAT, CTCF, CX3CR1, CYBB, DNA2, DNASE1L3, DTL, DUSP1, DUSP22, ECH1, ECT2, EDAR, EFR3B, EIF5A, ELAPOR1, ELK3, EML4, EMP2, ENO1, EPHA2, ERBB3, EXT1, F13A1, FAM234B, FANCA, FBXL15, FBXL16, FBXO16, FBXO9, FGF9, FOS, GAGE1, GALNT17, GEM, GFPT2, GGT1, GPD1, GPT2, GRINA, GRPEL1, GSC2, GSTO2, H2BC9, HBEGF, HDGFL3, HOXA13, HOXA2, HOXD1, HSCB, HSPA14, HUWE1, IGF2BP1, IL2RA, IL33, INTS2, IRF8, ITGA2B, JADE2, JMJD1C, JUP, KIF11, KIFC3, KPNA3, KXD1, LARP4B, LDB2, LDHA, LGALS1, LGMN, LIG3, LMBR1, LPXN, LRFN1, LRSAM1, LSM5, MAD2L1, MAFB, MAGEC1, MALL, MAP1B, MAP3K5, MAP3K6, MED10, MED7, MKRN1, MMACHC, MMP15, MOCS1, MTMR1, MTMR14, MTUS1, MYC, MYH9, NAP1L4, NBPF1, NBR1, NCAM2, NCK1, NFIB, NOX4, NPTN, NQO2, NR2F6, NRBF2, NTHL1, NUP160, OGDH, OGFOD2, OIP5, OLFML3, OLIG2, OR2L13, OR8D2, OSCP1, OSR2, OVOL3, PACSIN2, PALLD, PBRM1, PCBP1, PCDH18, PCNX1, PDE4B, PDK3, PDK4, PDP1, PDXK, PEPD, PKNOX1, PLS1, POLR2E, POPDC1, POU2F2, PPP1R12B, PPP1R2, PPP1R35, PPP6C, PRKACA, PRODH, PRPS2, PRRT3, PRRX1, PSME4, PTPRJ, PURA, RAB11A, RAB24, RAB36, RALBP1, RAP1A, RASL12, RECK, RNF103, RNF144B, RPN1, RRP12, RRP15, S100A6, SAMHD1, SCFD2, SEC61B, SEPHS2, SGK1, SIAH1, SKOR1, SKP2, SLC22A5, SLC27A6, SLC33A1, SLC45A4, SLC4A1AP, SLC4A7, SNRNP27, SPATS2L, SPPL2B, ST3GAL3, SULT1B1, SYT8, TAF5, TAGLN2, TDP2, TEC, TEP1, THBS1, THBS3, TLR6, TM4SF1, TMC5, TMEM116, TMEM163, TMSB4Y, TNC, TOX4, TPMT, TPX2, TRIM28, TRIM59, TRIM8, TRPS1, TRPV2, TSPAN13, TTC19, TXNL4B, UBA1, UBIAD1, UBL3, UBQLN1, UBR3, UCP2, VAT1, VRK3, WFDC9, YBX3, YDJC, ZBTB32, ZC3H7A, ZDHHC24, ZDHHC5, ZFAND3, ZFR, ZFY, ZMYM3, ZNF117, ZNF148, ZNF219, ZNF224

Column: 1476-4598-12-70-S6.xlsx-c2_all_v3_1_symbols_7ARACNE_FAe-Unnamed_342
Genes (264): ACADVL, ACKR3, ADAT2, ADHFE1, AGRN, AHI1, ANGPTL2, ANXA5, AP3M1, APOLD1, ARF3, ARHGEF1, ARMH4, ASCC3, ASCL2, ATP11B, B2M, BAG2, BCAP29, BCL2L2, BPHL, BTBD6, CALHM2, CASP10, CCL17, CD200, CD302, CDC14A, CEBPA, CEBPD, CGNL1, CHL1, CHST14, CHSY1, CLCN6, CLGN, CLSTN2, COL11A1, COMMD8, COPS8, COPZ1, COXFA4L3, CPS1, CREB3L4, CRISP1, CRYZL1, CSF1, CSNK1A1, CST7, CTNND1, CYB561, DBT, DCXR, DDX10, DLK1, DMBT1, DNAJB4, DNAJC13, DNAJC19, DRD2, DRD4, DSC2, DTL, E2F7, EEIG1, EIF3G, EIF3I, EMP2, ERAP1, ETHE1, EXTL1, FAP, FAT3, FBXO28, FBXO34, FCER2, FH, FLNA, FOXN2, FOXP2, FTH1, GAPDH, GBP1, GCH1, GDE1, GGA2, GINS1, GNAI3, GNG12, GPN1, GSK3B, H2AC14, H2AC7, HACD3, HBQ1, HELZ, HIF3A, HNRNPA2B1, HNRNPR, HSP90B1, HSPB8, HSPH1, IFITM3, IFNGR2, IFT80, IL2RB, ILF3, IMPDH2, INHBA, INSIG2, IQCE, IVL, KIF18A, KIF1C, KRT8, LAMTOR2, LAMTOR5, LARGE1, LIG3, LILRB2, LPAR6, LSS, LTBP2, LTBP4, LUC7L3, MADCAM1, MAGEH1, MAPRE1, MAPRE2, MAST2, MATN4, MBNL1, MBP, MCF2L, MCM3, MDK, MED20, MEGF9, METRNL, MOB3A, MOCOS, MRC1, MRPL34, MT2A, MYCT1, NACA, NCAPG2, NCF4, NCK2, NDUFA6, NEURL1B, NPTXR, NQO2, NRP2, OPN1MW2, OR14A16, OR8B4, PABPC1L2A, PANK1, PCDH8, PCLAF, PDCD10, PFN2, PGAM1, PGAM2, PGBD1, PHLDA1, PKD2, PLA2G2F, PLAAT5, PLCB1, PLCXD2, PM20D2, POGLUT2, POSTN, PPIE, PPM1K, PPP1R12A, PPP1R14A, PPP1R2, PPP1R3C, PRKACB, PRPF19, PSMD8, PSMF1, PTHLH, PTP4A2, PTPRCAP, PYGM, PZP, R3HDM1, RAB18, RAB31, RAB38, RAD18, RAF1, RAMP1, RANBP6, RAP1B, RBBP6, RECK, RHOV, RNF6, RPL13A, RRAD, RYR3, SCN1B, SCNM1, SELENOH, SELENOT, SEPHS2, SEPTIN2, SEPTIN7, SERPINH1, SFRP5, SKP2, SLC1A5, SLC27A2, SLC2A11, SLC7A14, SLN, SMC1A, SNU13, SNX29, SOCS1, SOX12, SOX9, SPRYD7, SPTBN1, SQSTM1, SRSF9, SSB, ST3GAL3, ST3GAL4, SUZ12, TACR1, TARP, TCF20, TCF3, TGFB1I1, TGIF2LY, THBD, TMEM181, TMPO, TNFAIP2, TRIM54, TSR1, TYMS, UBE2H, UBR5, USP53, VAMP5, VANGL1, VASP, VAV1, VPS26A, VXN, WASL, XPO7, ZDHHC3, ZFHX3, ZFP42, ZFYVE21, ZNF593

Column: 1476-4598-12-70-S6.xlsx-c2_all_v3_1_symbols_7ARACNE_FAe-Unnamed_343
Genes (264): AAK1, ABCC8, ACP5, ADAM10, ADAM23, ADAR, ADM, ADORA2B, AFDN, AGK, ANXA10, APRT, ARHGAP8, ARL4D, ARSG, ASL, ASRGL1, ATOH1, ATP2B1, AURKB, B3GNT3, BAG1, BATF3, BCL9, BDH2, BEST3, BLZF1, BMP2, BNIP2, C11orf24, C1GALT1C1, C5orf63, CARS2, CASK, CAST, CD37, CD79B, CDH2, CDH6, CELF2, CEP95, CERK, CIP2A, CKM, CLASP2, CLIC4, CLN8, COL6A2, COMMD9, COPB1, COPB2, COX5A, CRMP1, CRTC3, CRYZL1, CTSB, CTTN, CXADR, CXCL6, CYP8B1, DBX1, DHX30, DHX9, DLGAP1, DMRT3, DMRTC1B, DPP6, EFHC1, EGR1, EIF4EBP2, EIF5A2, EMD, EMP1, ENPEP, ESYT2, EVI2B, EXT1, EZH2, F10, FAAP20, FAM174B, FANCA, FASTKD2, FAT4, FHOD3, FMO5, GJA1, GMFB, GNB4, GOLGA7, GPR27, GPR68, GPX7, GRN, GSAP, GSN, GTF2B, H2AC6, HCFC1, HES1, HOMER3, HOXC6, HYI, IFI6, IFT20, IL10, IL2RG, ING3, JCHAIN, KATNAL2, KATNB1, KCNE4, KIF20B, KIF5C, KRT25, KXD1, LAMTOR1, LATS2, LDB2, LGALS4, LMNA, LPAR4, LRRC10B, LRRFIP2, LSG1, LUC7L3, MAN1A1, MAP2K1, MCM5, MLLT11, MPP3, MPST, MRPL19, MSR1, MT1X, MTBP, MTRF1L, MTSS1, MYCN, MYEF2, MYLK, NAPA, NARS1, NASP, NAXE, NDUFV2, NEK2, NELFCD, NFE2L2, NFIA, NHLRC3, NKX2-5, NKX6-1, NQO2, NR2F1, NSG2, OR9G4, OTUD7B, PAN3, PARM1, PC, PCMT1, PCYT1A, PDLIM5, PDS5B, POLA1, PPP1R15A, PPP3CB, PRDX1, PRDX3, PRKACG, PRKAR1A, PSG9, PSMA8, PSMB4, PSMC2, PTF1A, PTPN13, PYCARD, RAB3GAP1, RAD23A, RAD54L, RAP1GAP, RASGRF2, RASSF6, RBM15B, RETREG1, RFC2, RGS16, RMND5B, RPL8, RUVBL1, RUVBL2, S100A13, S100P, SAP18, SASH1, SATB1, SCAMP1, SEC23A, SEC24A, SEC61G, SEMA7A, SEPSECS, SERPINI1, SETD4, SETD7, SH3BP5, SIAE, SIRPB1, SLC20A1, SLC24A2, SLC31A1, SLC39A10, SLIT2, SLIT3, SNAP23, SNX5, SOX21, SPATS2L, SPTBN2, SREK1IP1, SRFBP1, SRSF10, SSPN, STARD7, SUB1, SUN2, TAF10, TBX20, TBX21, TCEAL2, TCF12, TCF15, TIMM50, TJP2, TLE4, TMED10, TMEM258, TNFRSF10C, TOMM20, TP53BP2, TRAM2, TRIM52, TRMT9B, TTK, TULP3, UBE2D3, UBE2F, USP1, USP18, WAPL, WDR59, WFDC1, WLS, WSB2, YIPF6, YPEL2, ZNF133, ZNF254, ZNF420, ZNF583, ZNRF1, ZWINT

Column: 1476-4598-12-70-S6.xlsx-c2_all_v3_1_symbols_7ARACNE_FAe-Unnamed_344
Genes (260): ACADVL, ACSL3, ACVR2A, ADGRA3, AFMID, AIP, AKAP6, AKT3, ALDH1A1, ANAPC1, ANKRD17, ANOS1, AOC3, AQR, ARL5A, ASPM, ATG4D, ATIC, ATP2B1, ATP5PO, ATRX, AUH, BARX1, BCAT2, BCL3, BMPR1B, BNIP3, C6, C9orf85, CADPS, CASP1, CBX5, CD2AP, CD34, CDH2, CDK12, CEP63, CEP78, CERK, CHD4, CITED2, CLDN10, CMBL, CNIH1, CNTNAP1, COL18A1, COPS8, COX7A1, CP, CPE, CRACR2B, CST6, CTDSPL, CTNND2, CXCL14, CYP2C18, DAAM1, DCN, DCUN1D1, DHFR, DIO3, DLD, DMD, DNAJC9, DTNB, DTWD2, DUSP12, DUSP5, DUX1, ELFN2, ELOB, ELOVL1, ELP2, ENC1, ESCO2, EXT2, FAM171A1, FBXO5, FCHSD2, FGFR2, FIGNL1, FKRP, FRAT2, GABRB1, GCN1, GFPT1, GHSR, GJB1, GMFB, GON7, GOT1, GPATCH2L, GPC4, GPR132, GRAMD4, GREM2, GSK3A, GTPBP10, H1-2, H2AC4, HK2, HNRNPA3, HOXC11, HOXD12, HPGDS, IARS1, IFITM1, IFITM10, IL3, IL36B, IL36RN, ISCU, ITPR2, JAG2, KCNJ2, KIF14, KLF2, KRT36, KRTAP19-3, LCN2, LDAH, LMTK1, LOXL2, LPAR6, LZTR1, MAN1A1, MAP1LC3B, MAX, MCHR1, MCM8, MLLT3, MPZL1, MRGPRD, MSRB2, MTA3, MYO7A, NATD1, NDRG4, NDUFAF3, NDUFS1, NELFA, NEMF, NES, NETO2, NODAL, NPAS1, NPBWR2, NPR3, NPTX1, NR0B2, NR1D1, NUBP1, NUDT12, NUDT4, NUP62, ODF2L, OLA1, OPN3, OR1J2, PCYT1A, PDE4DIP, PDE8A, PDLIM4, PDLIM5, PDSS1, PEA15, PEG10, PELI2, PEX11B, PFDN1, PHB2, PLIN2, PMAIP1, PMS1, PPM1E, PPP1R1A, PRC1, PRKD3, PTGES2, RAB2A, RAB31, RANBP1, RASA3, RBFOX3, REL, RHOB, RNF20, RNF207, RO60, RPL3, RSPO4, RYR1, SAPCD2, SDHAF3, SELL, SEMA4D, SEPTIN9, SERPINB1, SERPINE2, SERTAD4, SLC30A5, SLC41A3, SLC45A4, SLC68A1, SLFN11, SMARCA5, SNRNP200, SNX14, SNX7, SOCS2, SOD2, SOS1, SP2, SPAG6, SPARCL1, SPINK6, SPRR1A, STK17A, STK35, STX18, SULT2A1, SWAP70, SYT9, TACC1, TCIM, TCP11L1, TF, TFAP2A, TFB2M, THBS1, TIAM1, TLL2, TLX1, TMC5, TMEM213, TNS3, TP53I11, TRIP11, TRMT61A, TTC9, TUBB4B, UCP2, UEVLD, USP34, VAV2, VBP1, VDR, VEGFA, VPS25, VPS35L, WAC, WTAP, ZDHHC20, ZFP2, ZFP3, ZMAT1, ZMAT5, ZNF443, ZNF503, ZNF85

Column: 1476-4598-12-70-S6.xlsx-c2_all_v3_1_symbols_7ARACNE_FAe-Unnamed_345
Genes (260): AASS, ABCA8, ADAMTS18, ADGRF5, ADORA1, ADRB2, AGTR2, AIMP1, ALB, ALDH18A1, ANAPC5, ANGPTL2, ANXA10, ANXA2, APOM, ARID5B, ARPC4, ASAH1, ASTN2, ATOSA, ATP10A, ATP2B1, ATXN1, AUH, BCAS1, BLM, BMP1, BPIFA1, BRD2, C14orf119, C14orf180, C1orf162, CACNA2D2, CALD1, CAPSL, CARD10, CCDC174, CCL21, CCNB1, CCNP, CEP164, CEP68, CEP97, CFHR1, CHKA, CHRNG, CLIC6, CLIP4, CMPK2, CMTM6, CNN2, CNRIP1, COCH, COL9A3, CREM, CSNK2A2, CTNNBL1, CTSD, CX3CR1, CXCL12, CYBC1, DBX1, DCTN4, DDX24, DDX39A, DESI1, DHRS1, DNPH1, DYSF, EAPP, ECI2, EEF2K, EIF3B, EMD, EML5, ENPP2, EPN2, ERAP2, ETS1, EXTL2, FABP5, FAM171B, FASTKD4, FBLN1, FGF19, FGF6, FKBP4, FNDC3B, FNDC4, FOSL1, FOXL2, GADD45G, GALE, GAPDH, GATM, GBP1, GFM2, GINS2, GOLGA4, GOLPH3, GPER1, GPHN, GRIA2, GSS, H2AC18, H6PD, HELZ2, HIVEP2, HLA-DRA, HLA-E, HMGN5, IFI27L2, IGFBP2, IL3RA, IL7R, INF2, IPPK, ITPRIPL2, IYD, JAK3, KCNMA1, KIF11, KIF23, KLRB1, KLRG1, KPNA3, KPNB1, LCN2, LDB2, LGALSL, LMOD1, LMTK2, LPXN, LRRC71, LUC7L, MAP4, MAPRE3, MAT1A, MAT2A, MBNL3, MCM3AP, MCUR1, MIA, MLN, MLPH, MMP1, MMP14, MORF4L2, MRPL39, MRPL49, MXI1, MYBL2, MYBPC2, MYO19, NAP1L2, NARS2, NBEA, NCOR1, NDUFB5, NEUROG3, NFATC1, NIBAN2, NIPA1, NPL, NPTN, NSDHL, NUCKS1, NUP205, OR10A4, OR10J1, OSBPL3, OXR1, PA2G4, PAFAH2, PAPPA2, PASK, PCNA, PCYOX1, PDCD6, PDGFA, PHF21A, PICALM, PIGA, PIGP, PIGR, PJA2, PLXNB2, PNN, PPIC, PPP1R15B, PPP1R2, PPP2R5E, PRAME, PRKACA, PRKRIP1, PRMT6, PTBP2, PTBP3, PTPRD, PTPRE, QKI, RAB11FIP4, RBM3, RELA, RGS17, RHOH, RHOQ, RNASE1, RNF166, RPL13A, RPL21, RPL22, RPL34, RPL37A, RPL5, RPL7L1, RPS5, RPS6KA2, RRM2, SACK1H, SATB2, SELENOW, SELP, SERPINB5, SF3B1, SGK3, SLC22A2, SLC30A2, SLC35D2, SLC35F3, SLC44A5, SNAP23, SNN, SOD2, SON, SPAG1, SPP1, SSC5D, SSR3, ST6GALNAC4, STAMBPL1, SUCLG1, SYT7, TCP1, TENT5B, TFDP1, TFRC, TIMM50, TOX2, TUBA4A, UBASH3B, UBXN10, URI1, UTP14C, VPS13C, WASHC2C, XBP1, ZEB2, ZMAT4, ZNF266

Column: 1476-4598-12-70-S6.xlsx-c2_all_v3_1_symbols_7ARACNE_FAe-Unnamed_346
Genes (254): AAMP, ACE2, ACTR3, ADH1C, AKAP1, ALCAM, AMOTL1, ANXA1, AP5M1, ARCN1, ARK2N, ARL4D, ARRDC1, ASF1B, ASPA, ATP8B4, BAZ1A, BHLHE40, BPHL, BRCA1, C12orf60, C8A, CAPN7, CASP2, CCAR2, CCDC88A, CCNQ, CD52, CD79B, CD86, CDC27, CDH19, CES1, CFAP418, CIBAR1, CISD1, COL4A1, COX8A, CPXM1, CTSH, CUX1, CXCR3, CYB5D1, DAB2, DDX27, DHCR24, DHX15, DHX9, DNAJA1, DNM1L, DPP7, DUSP2, DYRK1A, ELF5, ENO1, ENOSF1, EXOC4, EXTL1, EZH2, FAM8A1, FANCI, FECH, FGF20, FLNA, FOXC2, GCC1, GCSH, GID8, GLO1, GPR137B, GPSM3, GPT, GRB10, GRK5, H2AC20, H2AZ1, H4C13, HECW2, HINT3, HLA-DMA, HOXB13, HOXC9, HOXD11, HSP90AA1, HTR1E, IDO1, IFIT2, IL15, IL5, IRAK1, IREB2, ISG15, KCNQ3, KCNT2, KDM5B, KDSR, KLHL6, KLK8, LAMA1, LAMA4, LAMP5, LGALS1, LIMK2, LIPE, LPIN3, LRRC8D, MACC1, MAK16, MAP4K3, MAPK3, MCCC2, MEGF9, MEIS2, MICAL2, MIEF1, MMACHC, MMP2, MRRF, MT1M, MYL12B, NAA16, NCOR2, NDFIP1, NFE2L3, NOA1, NR1I2, NUTF2, OLFML2B, OLIG1, OR2V2, OR4D6, OR4F3, OR5F1, ORAI2, PABPC4, PAK5, PBDC1, PCK2, PCYT2, PDCD6IP, PEG3, PFKP, PHOX2A, PITPNA, PLPP3, PLXNC1, PNPLA2, POLA2, POU2F3, PPP2R2A, PPP4R2, PRICKLE1, PRKACG, PROCR, PSMA2, PSMB9, PTGFRN, PTOV1, PXMP4, RAB2A, RAB3GAP2, RAB5B, RACGAP1, RAD18, RAD51C, RALGPS2, RBM4, RBSN, RDM1, REEP5, RFT1, RFTN2, RGS18, RHOH, RMI2, RMND5B, RNF19B, RNF4, RPL22, RPL27, RPL35, RPN2, RRM2, RTCA, RXRA, SDC3, SEC23A, SEMA4B, SERINC2, SET, SFTPC, SH3TC1, SHC1, SHISAL1, SKA1, SLAMF7, SLC18A3, SLC23A2, SLC25A44, SLC27A4, SLC5A3, SNX14, SNX2, SOCS2, SORBS3, SORL1, SPEN, SPRED2, SQLE, SRCIN1, SRD5A1, SSBP1, STAG2, STK32B, SYNGR2, SYNM, TAOK3, TBC1D30, TCP1, TEX15, THAP4, THBS4, TIMP1, TMA7, TMEM87A, TMPO, TNNI1, TOMM20, TPR, TRIM24, TRIM5, TRIM59, TRIP12, TSPAN1, TTC33, TTN, UEVLD, UNC5C, UPK3B, UPP1, UQCRC1, USP18, VPS26C, WASHC2C, WRAP73, WTAP, WWP2, XK, ZBTB7A, ZFHX3, ZNF12, ZNF184, ZNF462, ZNF835

Column: 1476-4598-12-70-S6.xlsx-c2_all_v3_1_symbols_7ARACNE_FAe-Unnamed_347
Genes (258): A2M, ABCG2, ACADM, ACBD3, ACTN4, ADAMTS7, AGGF1, AIF1, AIG1, ALDH1A3, ALOX15, ALS2CL, ANOS1, ANP32E, ANXA2, APEX2, APLNR, APOA5, ARHGAP1, ARHGAP30, ARHGEF7, ARMC2, ATP5PF, ATP6AP1, BLZF1, BRCA2, C14orf39, C22orf15, CAMTA1, CASD1, CASP6, CCDC186, CCDC69, CCL16, CD2AP, CD79B, CDH6, CDK5RAP1, CEACAM5, CEP192, CEP55, CES1, CFAP410, CFH, CHEK1, CHMP3, CIDEB, CLPP, CNOT7, CNP, CPM, CREM, CSRP2, DDHD1, DDX24, DENND1A, DEPP1, DHRS1, DLX3, DMAC2, DMRTC2, DSN1, DUSP7, EFNA3, EIF3F, EIF4H, EPCIP, ESM1, ESRRA, ETNK1, F2R, FANCD2, FBN1, FBP1, FCHSD2, FDXR, FES, FLNA, FLRT1, FOXN2, FUOM, FXYD3, FZD1, GEMIN6, GMNN, GPC3, GPER1, GPR26, GPR35, GRHPR, GUCY1B1, GYS1, H2AC11, H2AC6, H6PD, HAP1, HBP1, HES3, HPS1, HSPA9, ICA1L, IFIT3, IL33R, IL5RA, ILRUN, IMPA1, ITPK1, JMJD8, KCTD10, KLC1, KLHL11, KRTCAP2, LASP1, LEFTY2, LIMA1, LIPA, LRRC41, LRRN3, MAGT1, MAP2K1, MAP3K15, MAP6, MAPT, MCM4, MDM4, MFSD2B, MKNK2, MLNR, MPC2, MRPS18C, MTDH, MTHFD2, MYRIP, NCBP1, NCOA1, NDUFA11, NGEF, NLGN2, NLRP3, NR6A1, NRP1, NVL, OLFML2A, OR2A42, PAK2, PARN, PCBP1, PCDH10, PCDH7, PCYT1A, PDE4A, PEX12, PEX3, PFKL, PHF1, PI4K2B, PIGR, PIGZ, PIP, PIP5K1A, PITPNM1, PKD2, PLA2G6, PLA2G7, PLSCR1, PLSCR4, PNPT1, POC1B, POLG, POTEM, PPA1, PPP1R2, PRADC1, PRG3, PRKD1, PRLHR, PRR5L, PSAT1, PTGER1, PTGES3, PTPRC, PVR, RAB3B, RABGAP1L, RALGPS2, RANBP6, RARRES2, RASAL1, RBM25, RFX1, RHOT1, RNF220, RNF6, RPL10A, RPL39, RPS6KA1, RSRP1, SACK1E, SAMD4A, SBNO1, SCLY, SERPINE1, SLC12A5, SLC1A1, SLC25A37, SLC25A38, SLC35G1, SLC6A7, SLC7A14, SMARCA4, SMPD1, SMURF1, SNAP23, SNTA1, SNW1, SNX4, SOX12, SOX21, SPAG5, SPOP, SS18L2, SSBP2, SSH1, STAM, STMN3, SUCLG2, TAGLN, TBX22, TCIRG1, TEAD1, TGFB1I1, TIAM1, TIMM10B, TP53BP2, TP63, TPD52L2, TRIM25, TRMT1L, TSN, TUBB4B, UBE2B, UCP2, UNC5B, UTP3, VGLL3, VIP, VPS28, VPS72, WDR26, YAF2, ZBTB34, ZC2HC1A, ZFHX3, ZHX3, ZNF185, ZNF432, ZNF532, ZNF665
